Paper: PMC8138133
Gene lists read by software from the paper's tables and supplementary files (Rummagene). Names were converted to human gene symbols, whatever the organism studied; row order is not kept.

Column: Table_1.DOCX-0-Genes
Caption: Click here for additional data file
Genes (7): TFRC, IREB2, GPX4, FTH1, GAPDH, SLC3A2, SLC7A11
